Paper: PMC11392410
Source: Rummagene, which extracts columns of genes from supplementary tables. Genes are given as human symbols even where the study used another organism, and not in the table's order.

Column: pone.0310399.s003.xlsx-Hoja1-Gene_symbol
Genes (9): SCD JAZF1 TLR2 LEP NR4A3 CASP1 PON3 TBP GPX1

Column: pone.0310399.s004.xlsx-Interaction_VExHT_effects-Gene
Genes (921): GLA SCIMP KSR1 ITK CTH ITGB2 GNS JUNB ARRDC4 CCL17 PTX3 SPNS1 TREH CFB ACP3 CAMK4 GZMA CXCL12 TNFSF13B NFKBIE THEMIS2 PPA1 C4BPB TNC CRELD2 HARBI1 NCKIPSD ENTPD1 SIPA1 SCD TLR9 COL4A6 C1QL2 TLR4 CLMP NCF4 TNIP3 CYB561D1 CD300LB MS4A1 CLNK GPR160 RUNX3 RBM47 TBXAS1 CD40 RARRES1 HACD4 RETN TMEM156 SPAG11B COL2A1 IL18RAP RMI2 NHERF1 SLC25A1 CHRNA9 DERL3 CD48 ACVRL1 ABCC3 EDDM3B SLC43A2 CD244 BCAT1 KYNU PCYT2 CORO1A CD69 DNASE2 IFT57 XCL1 NPL MERTK CLEC12A VAC14 KBTBD4 SLC11A1 MMP12 XPNPEP2 PRKX TMEM154 SMARCA4 PIK3R6 VSIG4 TOR4A IL10 B3GNT3 HVCN1 BIN2 B3GNT2 DENND1B ERMP1 ST6GAL1 M6PR MARCHF1 SLC31A1 RELB TYMS TRPV4 CD5 SLC15A3 PDCD1 DPP3 CELSR3 PTPRCAP TMEM106A PCK2 NCF2 SPIB WDFY3 MAST3 DOK2 A2M SLA CXCL9 IFI30 NOD2 TREM1 IKBKE PHLDB3 NCR1 GPR174 PLA2G5 ITGAL NFE2 LZTS3 LRMDA TBC1D2 TNFRSF4 SLC5A9 CTLA4 SEPTIN6 CDCP1 COL11A1 CYBA C15orf40 EXO5 STXBP1 LIPG ACACA DHRS9 PIK3R1 ADCY7 CLEC7A PTPRC CHEK2 CSF3R CYBB CD2 LEF1 SERPINB2 CARMIL2 LPL GPR35 CLEC5A MYO1G SLC13A3 RPP25 TOR1B GIMAP2 WT1 TIFAB FOLR2 IRF8 CNR2 TNFRSF17 NUP210 KRT23 CARD9 PTPRE S100A8 GRAP2 TMEM273 HLA-DRA BPI BCL11A IL27 EVC2 BNIP5 CCL2 FAM111A ALPK1 TMEM236 PPT1 HAAO P2RY11 SATB1 FAM78A IKZF1 CXCL8 PHLPP2 CIMAP1C RAB7B IL4I1 MAP3K9 TTLL8 CD163 PRRT4 ABHD17C BATF2 RASAL1 USE1 IL7R UST PAPSS2 CCL3L1 GRK3 SYK HPSE PHACTR1 PREX1 PTPN1 ITGB7 GALNT18 S100A12 MAP4K1 SLC35G1 GMFG EXOC3L4 NCF1 SLITRK6 TGM2 MMP9 IL12RB1 MYBPC3 PAQR8 POU2F2 IL4R SEZ6L2 NFKB1 TMEM176B SLC45A4 GBE1 ICOS CCRL2 CD40LG PSMB10 ACAP1 HMBOX1 MR1 MSC RASSF5 ACSL5 ACP2 STXBP4 SHTN1 DIP2B DSG3 LEP CD74 CD68 MPP2 DTWD1 KCNQ1 NAAA CD8B SLC2A4RG ARG2 CD1E TUBB4A KANK1 WAS SIRPB2 ARHGAP25 ACOT7 CXCR4 PIK3CD SFRP2 TMPRSS6 METTL24 PLEKHM1 STXBP2 SLAMF6 AMBN SLC4A8 NAP1L5 PIK3R5 DNAI3 CCL19 NDNF TET3 ARHGAP15 FMNL1 PGPEP1 ALOX5AP SREBF1 FUT7 LAPTM5 ADAMTS16 PFKFB2 TERT DUOX2 FAM3C PDGFA NLRP12 BANK1 GABBR2 ANKRD22 MSR1 OSCAR CD3E GNPTAB RAB37 TECPR1 CMKLR1 CREB3L3 HMGA1 BIRC5 SLC37A2 KCNAB2 AFMID NAA40 ARID5A TLR7 CTSL NFAM1 ZNF710 DGKB COL11A2 GPX4 FOXP3 GCNT1 UPP1 RBBP8 CST7 PDGFD TMPRSS13 SLAIN1 RALGDS DRAXIN DGAT2 SCX IQGAP2 CASS4 GRN CD38 TSPAN32 TMEM144 DOCK8 ADORA2B NKG7 FSCN1 EGR2 CTSB ADORA3 SDS ATP6V1A LYN DCLRE1B JAML AMPD3 PYGB FGD4 CIDEB ATG7 SASH3 TFEC NRG1 CD96 SERPINI1 SLC25A53 TNFRSF18 COMP IRF5 TGM1 GPR82 SLC2A9 LRCH4 ZDHHC18 SYDE2 MAP3K21 CD37 EMILIN2 PIK3AP1 IL2RG XCR1 LRRK2 FGD3 DMXL2 RGS10 NALF2 CCDC33 STAT4 KLRB1 NCKAP1L PRDX1 SLC46A2 FCMR DENND3 FCRL1 MFSD1 LYL1 SLX4 MCOLN2 PIK3CG PRKCB PLCG2 ARPC5 LGMN SLC15A2 GIMAP4 C1QB TVP23A PLEKHH1 STRA6 AP1S2 RNF180 SACK1B SLC6A12 PTN ARHGAP45 JCHAIN PDGFRL TRPV2 SLC7A7 TNFSF14 MGAT3 F13A1 NEU1 KMO TGFA TXNRD2 FCHO1 SC5D SAMSN1 ADA2 SUSD1 COXFA4L3 CYP1B1 SH2B3 EAF2 UBASH3B POU2AF1 CD1B PDCD1LG2 SYNGR2 PON3 SLC23A1 GPNMB ECRG4 TWF2 ART4 RHEX DAPP1 XDH BATF3 PSME2 FLT3 SEPTIN3 LPAR5 ENTPD6 IFNAR1 SLC24A4 SLC45A3 ARL4C XKRX EOMES CD14 EVI2B SNX10 RHOH LIMD2 ADAM28 CNNM2 CCL8 ENKUR GM2A HAVCR2 PLA2G2D SOWAHD HSH2D RUNX1 NPHS1 SIT1 IFNG LPXN MILR1 FES ARHGAP9 PYCARD DRC3 RGS1 JAZF1 LAG3 TASL ARRB1 CD82 DUSP2 ARHGDIB CAMK1 RASSF2 IGSF3 RAB19 TMPPE CLEC2B CD44 AIF1 IL2RB THEMIS ABRACL LYPD3 B3GNT4 ITGAM SERPINB5 SCIN BLK C19orf38 AHCY ADAP2 STX11 BDKRB1 DVL2 P2RY6 GPR84 NOD1 PADI1 CCR1 DEUP1 SOAT1 CAPN8 ICAM1 TM4SF19 ARHGAP4 AOAH PARM1 NMT2 AREG RASSF7 GRHL3 CD180 PALM3 ADGRV1 SYTL1 GPR65 RELT CALD1 AACS SNX6 ALDOC RAC3 RUNX2 CD274 PADI2 SERPINB1 PLEK LTB4R2 METRNL DUSP5 CTSH DTX4 RAC2 PSMB8 ATP2A3 WNT5B DAPL1 GPR171 LYZ LRRC58 ISG20 RASGRP1 PIM1 ST14 CNDP2 BHLHA15 STK10 B4GALT5 PTPN7 TNMD ZFR2 CDC42SE1 TAPBP SH3BP1 SPN LPCAT2 HK3 TRO CCR4 ATP6V1G3 SLC16A6 ATP10D ARRB2 CTSA MYO1F PTPRJ FAM111B ADGRE3 RAB20 VAV1 TIMP1 TGFB1 IL22RA2 CYFIP2 ACVR1B LAT2 PLCB2 SLCO2B1 NLRP3 MARCO EML4 ID2 UNC13D TRIM38 OLR1 CASP1 SRGN CD4 ARID3A BCL3 NRROS PRDM1 EVI2A IL10RA GALNT6 IL1R2 MRC1 SGPL1 RAB31 TDRD1 SORD ARAP2 SOCS1 NOTCH1 PRKCD PARVG CFAP300 SLAMF1 ADAP1 LY6E IGSF6 CYTIP OCSTAMP PANX1 ANGPT4 RCBTB1 MGAM COL4A5 DOCK10 SEPHS1 RPS6KA1 ABCA3 HCK RGS2 CD86 CRYBG2 FERMT3 ASF1B TRAF3IP3 SMAP2 RASGEF1A TMEM229A MTSS1 CCL5 TYROBP FNBP1 SYTL3 PTPRU FASN XKR8 SUSD3 SEPTIN1 ADGRE5 CXCL10 CD79B SLC29A3 SPECC1 HRH2 PCP4L1 SYNJ1 TGM3 SESN2 INPP5D ST6GALNAC4 CD84 BMP2K GPR183 ACOD1 SHF CD6 AKNA LY86 SLC18A1 CCR2 PSPH IRF1 LAX1 ERN1 NPTX2 CHGA CHPT1 PTPN6 MSX1 LY9 SCLY CTSC CTSZ RGS14 MATK NRBF2 RHBDF2 SAMHD1 PTGS2 SKAP1 HPCA PLEKHO1 NAALADL1 ME2 DCSTAMP ADGRG5 FRMPD4 PDLIM2 KCTD13 ARHGAP30 MCM10 CD300C JAK3 CD28 CXCL14 FCGR1A TNFAIP2 GSR FGR LCP2 PRCP KCNQ3 LRRC25 GPR18 BCL2A1 TNFRSF9 ZBTB32 HCLS1 CHODL DHRS13 C3 SMIM5 CD53 PLA2G7 IGF2BP3 CD200R1 CSK UBE2E3 PPCDC OGN GPBAR1 C2orf72 PTPRO DOCK2 DDC SLAMF7 AP1S3 ARG1 MARCKSL1 MGP SCN2B RAB6B EDEM1 RAB39A REL CABLES1 PTGES RFX5 FCER1G E2F2 TBC1D1 HNMT NLRC3 IKBIP CPPED1 CXCR6 CSF1R CYP27B1 CD19 SDSL ATP8B4 ADAM8 RNF122 MMP25 TIPE2 MS4A7 IZUMO4 UBD SMPDL3B ZC3H12D CORO2A DHX34 FYB1 IDO1 LCK GNA15 CDYL2 PTK2B CD22 VSTM1 RUNDC3A IL18 UBASH3A CRTAM ATP6V1B2 DENND1C SLC1A2 SPI1 STK26 TAGAP CRHBP ASCL2 CARD11 CXCR3 ECM2 JAKMIP3 CYTH4 CXCL11 SERPINB10 MAP7D2 TAF1B CD80 RND2 TBC1D10C CCR7 KIF21B SLC2A6 RINL IL27RA SEMA4A IL21R GBA1 RASAL3 CYP2D6 RASGRP4 PTAFR C1QC SH2D2A IFT43 VASH1 CIITA NYAP2 TLR6 SNTB1 WARS1 C1QA SLAMF8 CNNM4 MZB1 TENT5C CD226 UCP2 KCNK2 KCNA3 EGR3 PSMB9 ARPC1B FCRL3 TESPA1 IKZF3 SOCS3 SCPEP1 ISOC1 DCXR CCR5 IFNAR2 NAGPA IL1A LCP1 POLR1G TRAIP CSF2RB ASPG GZMK P2RY13 TCF7 DNAH9 DRAM2 NSMAF ZPBP2 P2RY10 ANKLE1 ASPHD2 CDK6 KLRK1 TIGIT TLR2 NBL1 PPBP TREM2 UNC93B1 SPTBN2 BORA CA4 CUX2 IL36R GRB2 SLC6A9 STARD3 ANKRD66 PVRIG C2CD2L STK4 CALHM6 CFP GIMAP8 LMNB1 FGD2 TSPYL5 CYP27A1 COTL1 TNFSF8 SPP1 PLXNC1 CFAP206 TLR8 FFAR2 SIGLEC1 GPSM3 SELL BTK BLNK CD3D WFS1 AZU1 SNX20 CTSS RASAL2

Column: pone.0310399.s005.xlsx-CTvsVE-external_gene_name
Genes (655): GPX4 TNFRSF17 P2RY11 ZNF217 RUNX3 SP1 NLRP12 CXCR6 MYO1E ACACA TGFB1 JAML CD3E ADA2 SPECC1 ATP10D CHAD EGLN3 CASS4 SCIN ARHGAP45 UBASH3A HPSE TNFSF14 CROCC2 SOCS3 CRYBG2 CCL8 PRDM1 PPBP CRHBP KCNA3 ZDHHC18 GAP43 CD3G SH3TC1 ARHGAP15 HPS5 EXOC3L4 ME1 PSMB8 CLEC7A NFE2 BCL2L14 SLAMF1 ZC3H12D LAG3 C3 TMPRSS6 IKBIP RUNX2 PCK2 ICAM2 CD180 IKZF1 LTA HCK TNFSF13B PTPN7 PREX1 LIPG TNK2 SLAMF8 LPXN MDGA1 SRGN NAAA EPG5 RASGRP1 CCDC80 KCNS1 CASP1 RPS6KA1 IL21R PIK3R1 BFSP1 RELT IGSF3 CD37 ALPK1 LCP2 IFFO2 SC5D SERPINB10 KCNK2 CCL19 SYTL3 XCR1 DUSP2 ZSCAN29 SDSL ZAP70 HECA TBC1D10C PTX3 RGS8 CSF2RB GIMAP4 GPNMB GZMA COXFA4L3 AOAH CD4 SLC6A6 GPR18 S100A8 TREM1 CD163 GLT8D2 CORO1A LACTB2 ABCD2 ADGRG5 CNTN3 GPR35 PLEK TESPA1 COL4A5 SESN2 MICAL2 SLC30A2 ATP8B4 NR4A3 MAST3 PIK3R5 PTAFR CTSC P2RY13 PCP4L1 HHIP PLCG2 CAMK1 INPP5F JAKMIP1 CSF2 GBE1 GM2A CD19 NEURL3 LPCAT2 ASPHD2 JAK3 HBEGF CYBB THRSP TBC1D1 PRF1 CD84 SLC45A3 VAV3 XDH CD2 MS4A7 SLC1A2 DUSP16 NRP2 MEGF6 GPR82 COL3A1 DBP SFMBT2 RHEX IL1A EVI2B GIMAP8 PFKFB2 TVP23A TREM2 PSPH STX11 TCF7 BNIP5 P2RY6 CYP1B1 SLITRK6 SPTLC2 RASGEF1A STX3 RAB3D SEMA3D TBC1D8B SPOCK1 DHRS13 PSMB10 ARAP2 PAQR8 CD14 WNT5B NKG7 P2RY10 IL27 NTRK1 SLC13A3 IL12RB1 MARCHF1 CLEC12A SLAMF7 GIMAP6 GIMAP2 PRKX SOWAHD EGR2 PRKDC TMEM229A TGM1 G0S2 LSS CD79A IL7R DGAT2 ATP2A3 FBXO45 CD6 RAB3B ERMP1 GPR174 ARRDC4 ARHGAP26 ATP8A1 SLC15A2 ARID3A MZB1 PDE4B RHBG ADAM8 LRFN2 LAX1 DZIP1L ARSI ASPG PLA2G2D EVC BICDL1 CXCL9 GZMK GDF10 UBD NFKB2 APOBEC3B GRIA2 C19orf38 DUSP5 CCL22 STAT4 CXCL8 FGD2 SCD LEP PTPRE ACVRL1 CIDEB LRP11 MCM3AP IFNAR1 SEMA4A DOCK2 CTTNBP2NL RUNDC3A FFAR2 SASH3 CNN2 CYFIP2 CD164L2 DOCK10 MYO1G MIDN DGKB MAP3K8 PDCD1LG2 ALDOC CRTAM PTPRO CD320 CD22 PLXDC2 ELOVL6 XPNPEP2 JCHAIN ANGPTL1 KSR1 CSF3R SPTBN5 FGF18 SELL SREBF1 SFRP2 TRIM36 CCR2 SLC6A12 RELB CREB3L3 IKBKE CD5 OGN JAKMIP2 SLF2 BLOC1S3 CD1E CCR4 PCOLCE ITGAL TMEM154 IRF1 CYP2D6 ZFR2 IRF8 SERPINB9 CNR2 JAZF1 PANX1 GABBR2 IGSF6 LRRC58 BDKRB1 SCN2B PHGDH CHRNA9 BCL2A1 IL36R RFTN1 STRA6 GOLIM4 CSRNP2 TUB PRDM15 CCL17 ART4 RHOH TMC8 PLXNC1 ANKEF1 NREP COL15A1 NCR1 B2M RETN DTX4 TIPE2 RAB6B CARD11 FGD3 MAP4K1 SMPD3 STXBP1 FKBP7 SYDE2 SLC23A1 CLEC2B ALAD SH2D1A PLEKHO1 CTSS PLA2G5 ZNF783 CDYL2 PSMB9 ITGB2 LYZ CALHM6 PIK3AP1 NFKBIE FYB1 FGR UNC13D IL18RAP SH2D2A DAO CCR8 PLA2G2F CD8B CCR5 ACAP1 IL23R DCST1 AKNA NSD1 GPR171 PTPRZ1 RBP1 TREML2 SLC2A6 MDFI VASN ACSS2 TMEM51 HLA-DRA DERL3 CD40LG ARL11 SLC46A2 CST7 CD69 PNCK RCOR2 SLC25A53 CCRL2 MATK TLR2 C5AR1 ATF3 TMEM131L DDC IDO1 ZBTB32 RNF180 ANKRD22 ADCY8 SEMA4B BLK DNAI3 TMEM144 SLC25A1 FOLR2 SIRPB2 NYAP2 RAB20 WNT5A OSCAR CD80 PCYT2 NRROS ACOD1 FCRL1 ADM SHF FCGR1A SEPTIN1 P3H4 CLMP MCOLN2 GPX8 PLA2G7 NTM RIPOR2 CCL5 CD28 IGF2R SEMA7A LGALS1 CAPN8 MGP DBN1 TIPE1 RASAL3 TMEM71 SEC31B DIAPH1 TLR8 B3GNT3 SLC16A6 ZNF281 CTHRC1 CHD7 CA4 DIP2B PARM1 SLAIN1 ITGB7 TOX COL4A6 PPFIA4 RGS1 B3GNT4 DPT DAPL1 UBE2E3 UBN2 PON3 PURB BATF3 NRG1 MMP12 LSM11 EOMES ADORA3 STK10 CD274 IRAK3 TMEM215 BIN2 RFX5 CBL TFEC COL1A2 HAVCR2 LARP1 PTPRD TNF CXCR3 CIITA PTGS2 CXCL10 JUNB IKZF3 SFRP1 FFAR4 ECM2 IL10RA ICOS SUSD3 ADGRE3 SLC2A5 CD40 SERPINB2 MARCO ARG1 TAP1 ULBP1 FRK GCNT2 ID2 IRAK2 LAIR1 SYK IL4I1 ARHGAP9 PLCB2 NFAM1 ITGAM C4BPB SPINK5 SH3GL2 MYBPC3 CXCL11 SEPTIN3 FNDC5 LY86 CFP POU2AF1 KLRK1 TGM2 MMP25 HIPK2 AMPD3 CIDEC MRC1 DBI TMEM156 TMEM176A IGF1R NLRC3 ADAMTS17 MARCKSL1 NGFR PTPRCAP RAC2 MERTK NLRP3 SLC4A8 PTPN22 STX1B RASAL2 HK3 ANKRD66 BCAM FBP1 A2M RND1 MFAP4 LCP1 RBP4 TASL CPZ TNIP3 PGLYRP2 MAGED1 DISC1 CCR1 ARHGEF19 TCF20 CD38 ARID5A LCK LIMD2 UPP1 NUP210 TBXAS1 PIK3CD IRF4 RND2 CD48 GPC6 DAPP1 TNFRSF4 NDNF GPBAR1 FUT7 KMT2B PLPP2 COL5A3 ENTPD1 MRAS PENK ESR1 VPREB1 NAALADL2 ATP6V1B2 SCX CYLD SDS IL22RA2 AGAP2 BACH1 TIFAB TIMP1 DENND3 LEF1 IFNG STEAP4 PTGES DOCK8 FLT3 B3GNT2 AMBN NCF1 SIT1 KMO VASP DOK2 PRKCB SKAP1 SERPINH1 PVRIG CUX2 HRH2 SAMHD1 GPR160 PTPN1 FCMR TIGIT AACS CPA4 CD226 TET3 CCR7 PHACTR1 CD244 CHPT1 OLR1 LPL SLAMF6 LZTS3 PTPRC TNFSF15 ARHGAP30 RDH5 ETS2 PIM1 CD3D RASSF2 TNFRSF9 SARM1 FCRL3 SLC5A9 ICAM1

Column: pone.0310399.s005.xlsx-CTvsHT-external_gene_name
Genes (580): SIMC1 SLC46A2 MMS22L TBC1D2 LRP8 PLXNC1 RMI2 SEMA4A TENT5C SERPINB10 ERCC4 IGF2BP3 CRYBG1 SMIM5 MCM6 TECPR1 MS4A7 TAOK1 BIRC5 DERL3 PIK3CD CCR2 SGO1 ZBTB34 MTBP NPTX2 SLC16A6 SPECC1 IL1R2 ANGPT4 GINS1 CA4 SEZ6L2 ARG2 BATF3 TREH AFMID LIPG CCR1 RND2 CD79B BLK FGD2 CYP2D6 ASPHD2 AASS TMED8 PLA2G5 LBP B3GNT4 CDCA5 TNK1 SLC2A5 IDO1 LRRK2 AIF1 PDCD1LG2 RGS14 LCP1 OCSTAMP STRN GADD45G MFSD2A ST14 GRHL3 CCL8 CCL3L1 CSF2RB NRP2 MCM4 CTSC CNNM2 DOCK10 GIMAP6 KIF20A KCTD12 ERMP1 PTPN6 PRC1 KIF2C CD14 CXCL14 IGSF3 SACK1D RDH5 DHRS9 TIFAB DCXR UPP1 PAQR8 CTSA ITGAM TLR2 GM2A TICRR CD68 MMP12 CYBB HPS5 FANCD2 CLIC3 CCR7 SLC39A11 KYNU DSC2 OSCAR DOCK8 SLAMF7 DNASE2 GPBAR1 ABL2 SLC23A1 ATP6V1A IZUMO4 LRMDA SUPT3H SERPINB2 CDC20 TLR8 C3 ORC1 ABRACL FAM111A CCL26 DPP3 SLC24A4 LYPD3 ZWINT VAV1 ANKRD22 FFAR2 TFEC RAB20 EHF TMX1 NLRP3 MCM10 ATP8B4 HK3 CD180 PDGFD PTAFR C5AR1 PAPSS2 S100A12 A2M NRG1 RPS6KA1 TREML2 TSPYL5 GALNT6 ABCA8 SYTL1 IKBKE CSF2 DIAPH3 SLC13A3 MMP27 IFNAR2 PLCB2 NCF2 MTSS1 GRM7 NOD1 POLE LY75 SHCBP1 RELT CD28 KIF11 TGM2 XCR1 BCAT1 KMO MPP2 CDCP1 ARG1 MMP9 SLAMF6 CDH1 MTFR2 CD300C CD163 SPTBN5 MYCL CALHM6 TPX2 CXCR6 UBE2T F13A1 MARCHF1 KIF23 NCF1 HNMT TMEM215 DAPP1 RBM47 PTPRO POLR2I JCHAIN NEK2 HACD4 ZNF579 SULT1C4 PRR11 LTB4R TNFRSF9 TNFSF13B PITPNB RUNX1 CYBA GIMAP4 RASGEF1A EXOC3L4 FBXL14 TNFSF15 IFI30 IL1A ZC3H12C ZRANB3 MMP25 TMEM144 ADGRE3 TNFRSF17 TCF7 CDK1 CSF3R ENTPD1 KNG1 DOK2 RAB7B SPI1 PAH MAP7D2 CYP1B1 CDCA3 SPTBN2 MAGIX PLEKHH1 TANC2 CTSB CAPG TET3 LAT2 MARCO KRT7 GTSE1 KCNK2 DHTKD1 NXT2 SIRPB2 CHST11 LAG3 CD40 GRHL2 KIF4A GART PARM1 CCR5 BUB1 CMKLR1 MYBL2 LYZ ARL4C CXCL8 CHAF1A SHTN1 VPREB1 GPX1 TYMS CERS4 VASH1 INHBA ASPG RAD51 SBK2 SLAMF8 RCBTB1 PRKCD LY86 ABHD17C SLC18A1 SLC6A9 GPNMB KCNAB2 ARHGEF16 CHI3L2 KIF18B VMP1 NCKAP1L SDS PCP4L1 MCOLN2 PIK3R5 PLA2G7 TOP2A PTN GCDH PLCG2 MZB1 EGR2 KCNIP2 DNER PLA2G2F CTSH MARCKSL1 HRH2 DMXL2 GPR160 ACOD1 SELENOI RGS10 SLC7A5 AOAH SATB1 TNFRSF4 SLC2A6 ATP6V1B2 C19orf38 SORD SLC7A7 TIGIT CTSS XDH SPINT2 SOWAHD FUT7 TTK SLC11A2 DDX21 AP1S2 SYK RNF112 DCT SLAMF9 IRF8 TNF KIF15 AP1S3 CD84 TVP23A BLNK TREM1 DIP2B LGMN CFP NIPA1 TLR4 CDK6 PCYT2 PCK2 AHCY BCL11A MYBPC3 CLEC7A SLC31A1 ART4 SESN1 CCL19 ARL11 DCLRE1B SLC35G1 SELL SCN2B LARGE2 CEP131 MRC1 SPDEF SLC30A3 SLC45A4 NCAPG SLC23A2 CD1E RUNX2 CBL TRPS1 FAM171A2 VPS37D NCF4 ESPL1 BTK DIPK2A PIK3AP1 PREX1 POU2AF1 CYP27A1 SCIMP SMPDL3B CD244 FGR TMEM181 MELK ANLN ADAM8 MCM3 JAK3 CCNI SLC35B4 NTRK1 TMEM254 BPI GPR171 ABCC3 OLR1 HPSE ADA2 TMEM236 CD22 EMB CD53 IL4I1 GPR35 AMBN NLRP12 CLDN1 CDCA8 IL27RA CD86 CCNB1 EXO1 PBK CCNB3 STRA6 KNTC1 ABCC11 SFRP2 ABHD3 SLCO2B1 CD200R1 NAPEPLD BHLHA15 COL4A6 SLC43A2 STXBP1 CCL2 CASS4 GLA TGM1 IL21R SKA1 CCL1 RASAL2 CEP55 CKAP2 E2F8 SLC25A13 MGP BNIP3 PPBP CCL22 MBP SGPL1 TYROBP CTSL RAC3 GCLC TLR6 SRGN CD27 ADCY7 SEPTIN3 UCP2 MILR1 ARHGAP10 MOB2 IFT57 MPEG1 GIMAP8 GMFG ST6GAL1 NAAA EPS8L2 MAP3K9 FMO2 ARHGAP30 CCL17 TRAIP KCNA3 DTX4 LCP2 CLTC CASP1 CORO2A HACD3 RNF180 FN3K IQGAP2 ASPM PRDM1 DNAI3 NFAM1 SCAI ACP3 PURB ZNF524 IL7R CCNB2 DOCK2 SERPINB11 B3GNT2 RHNO1 P2RY13 TIMP1 BCL2A1 TREM2 CD300LB FBLN5 CD38 DCSTAMP IGSF6 SOD2 IL18 IL10RA TEKT1 PFKFB2 POC1A RAD54L MYB ANKLE1 TROAP PIK3R1 PHACTR1 LMNB1 P2RY11 CDS1 SLITRK6 UGGT1 PYCARD RACGAP1 SPP1 PTPRJ CCR4 GNS PANX1 FERMT3 PYGB SLC15A2 ACOT7 ADAMTS14 TIPE2 GIMAP2 TK1 SEC23IP SOCS3 RHEX ADGRV1 POLL SCIN UHRF1 CNR2 CIMIP4 S100A8 PLA2G2D RAB31 DARS2 TBXAS1 PLEK SAMHD1 EVI2B IFNAR1 FYB1 ITGB2 ADAM28 ERCC6L P2RY6 NOD2 UBASH3B NDUFAF7 DUOX2 NPHS1 ASF1B HCK SLC6A12 IL27 COXFA4L3 TNC CD48 CCRL2 KLF13 GSR

Column: pone.0310399.s005.xlsx-HTvsVE-external_gene_name
Genes (90): SFRP1 CUX2 SLC25A35 FABP3 TSHR TMC8 PAPSS2 MICAL3 HDAC11 STMN2 CTSL STK33 ACAT2 MDFI TNK2 HKDC1 METTL8 GALNT15 ANXA4 ZNF239 CALB2 ZDHHC9 SEMA3A SLC25A13 ARRDC3 HLCS SUN2 SERPINB11 MSMB SHTN1 MFNG HOOK2 TNS2 GNAZ HSD17B12 PIGK TMEM17 LCN2 GNMT ELOVL6 FMO2 PLPP2 SCAI NXT2 PSCA MMP9 ADCY8 TSPAN12 HMMR OAZ3 B4GALT4 PSPH ZWINT HSD17B6 MSX2 FOXO3 DNA2 MTSS2 ANKRD66 LIPN LAMA5 STARD4 RDH11 DTD2 CYB561D2 AQP11 PPP1R15A N4BP3 NGFR ZNF133 INPP5J FKBP5 MRAS SHMT1 RIMS3 ATP4A ATP6V1A DHTKD1 NAPEPLD MYCN PDE8B PLXNA2 RBP4 CD320 CYP4B1 PAH LRRC8E ME1 MAFF ANLN

Column: pone.0310399.s005.xlsx-HTvsVEHT-external_gene_name
Genes (69): MFSD2A POU2AF1 PAPSS2 PLA2G5 SLAMF9 NLRP12 SLC7A5 SLC18A1 TBXAS1 KCNA3 CYP1B1 IL7R TLR2 DUOX2 BLK JCHAIN KMO NRG1 ACP3 ADAM28 MGAM HCK RIMS3 COXFA4L3 S100A8 CCR2 CCR1 SLC46A2 EPS8L2 PTPRO NLRP3 GALNT6 CD180 LYZ MMP25 SERPINB5 HK3 TREM1 SPINT2 CCL19 ARL11 CCL22 FFAR2 MZB1 KNG1 ARG1 LAG3 ASPG CFP CSF2RB IGSF6 ANKRD22 CCL8 HPSE SELL PPBP NCF1 RBM47 BHLHA15 SMIM5 SLC23A1 SIRAL2 CD200R1 SCIMP SERPINB2 CALHM6 PCP4 MRC1 LY86

Column: pone.0310399.s005.xlsx-VEvsVEHT-external_gene_name
Genes (186): XCL1 CD37 XPNPEP2 UBD CLMP S100A8 PTPN7 FRMPD4 IKBIP IL10RA SASH3 FASN SLC46A2 CHRNA9 TMEM229A BATF3 PLA2G5 UBXN11 CCDC80 CALHM6 FRMD6 CA5B LAIR1 PVRIG SIT1 FRK TGM1 LAG3 ELOVL6 FGF18 RUNX3 CASP1 PSPH CCL17 FFAR2 GPR171 LCK TRAF3IP3 PTPRO LYZ ISOC1 NCF1 CCL19 SUSD3 CD3E PLEK ACAT2 TBXAS1 UPP1 SLC25A53 HPSE SLAMF1 CKB TNFSF13B CORO1A TMC8 CD4 HLA-DRA MZB1 TBC1D10C CLEC2B SREBF1 CD22 ADGRG5 CEBPA MSMO1 MS4A7 FKBP7 TNMD HOXC8 PSMB9 PANK3 PPBP CXCL8 JCHAIN IL36R FLT3 HSD17B12 CCR1 RASAL3 PIK3CD SEPTIN1 PNPLA3 WAS IRF8 GPR18 CD244 SLC23A1 TREM1 OGDHL FKBP14 RNF122 PIGK B4GALT4 HLCS NRG1 OGN SCD PRKCB NUP210 CD3G COXFA4L3 JAK3 MAGEH1 CUX2 LPL PDYN CHGA RETN SH2D2A BCL2A1 AMPD3 HOXA10 MMP25 CD8B PGLYRP2 HK3 SLC25A15 GBE1 PLXNC1 LSS CD38 CIDEC SDS CD3D TNIP3 GALNT18 ACOT6 IL18RAP COMP PHGDH CYP51A1 ARG1 CCL22 CXCL9 CIITA ZAP70 RIPOR2 TNFRSF17 SKAP1 PTGS1 F5 SOCS3 FCRL3 ITGB7 POU2AF1 CD69 UNC13D ZNF76 PIK3R5 SELL CD2 PTPRCAP CD5 HMGCS1 LAX1 GPBAR1 FGD3 RUNDC3A FGD2 CCR5 CSF2RB NCR1 SFRP1 BLK PAICS ARHGAP15 IL12RB1 ICOS TLR2 PRTFDC1 CRTAM NLRP12 SCN2B TREML2 CCR2 RGS1 GIMAP8 CCL8 RAB3B PDCD1LG2 CD6 LIMD2 B2M COL9A3 TBC1D20

Column: pone.0310399.s008.xlsx-CvsVE-Upstream_Regulator
Genes (416): TRPV4 EIF2AK2 CSF3 DOCK8 TLR7 ATG7 LCK NFAT5 KDM2B TRAF6 LEF1 TERT ZFP36 RBP4 TSLP PPARG VSIR IL3 HMGXB4 IFNA16 ALB HLX SPP1 SOAT1 C5 CD36 NFKB1 TGFBR1 MIF PDCD1 TNFSF12 IL33 PML SMARCA4 TP53 ITGB1 F3 EPHB6 ATP7B OSM IL1B TIFA TRAF3IP2 ACSS2 APOE PIM1 NRG4 IFNW1 RIGI EPO PLA2G4A MYD88 IL11RA PPARGC1A DICER1 IL6 MAVS KCNJ10 SRC LILRB4 CD44 MAPT ST14 TLR3 NCR1 CD38 BCL2 VEGFA RELA CPT1B THRB TAC4 CHRNA7 B4GALT6 CDKN2A SUPT20H PANX1 TASL FCGR2B IKZF2 NR3C1 SRF CD40 TRIM24 PTGES CSF1R IL1RN KITLG ANGPTL3 PARP1 MAOA BCL6 TNIP1 IFNA2 PTPRJ BTK FOXL2 HOXA9 IL2 IL17RA CEBPD IRF7 FLT3LG F2 EP300 GFI1 LTA PPRC1 S100A8 TLR4 SREBF2 JUN EGF PEBP1 IFNA6 TCF3 PRKCD SLC15A4 TET2 MAPK14 CLEC10A MEF2C PPIF YAP1 ZMPSTE24 RIPK3 IGF2BP1 CD28 CAMP TLR9 CD244 IL17C CARD9 PRKCE LIF ELK1 COL18A1 IRF1 GNAQ CXCL2 NOTCH1 BHLHE40 GIP DNASE2 TNFSF15 DEPTOR PIK3CD ZC3H12C F2RL1 TNFSF13B NOD2 RPSA ATF3 PNPLA2 IL17F IL23A BACH2 PPP2R5C CD40LG RASSF5 SULF2 FOXO1 SCAP IL15 FCGR2A SAA1 USP22 RXRA ATP2B2 CBL STAT4 SIRT1 EGR1 HGF SAFB TBK1 PSMD4 ETS1 IFNA10 S100A9 IL12B BMP6 TNNI3 NCSTN CALCA RNASE2 DYSF TAC1 IMMT TNFSF13 IFIH1 CD2 TRIM28 CORT NPM1 TGFBR2 CBX5 IFNA5 GRB10 IKBKG NFKB2 FLI1 HRAS CBX7 IL37 TGM2 IRF5 CCL19 PTGS2 NLRX1 GRIN1 ADAP1 MAPK8 CAMK4 SOCS3 LAMP2 SOCS1 IFI16 RNASE1 IL6R FCER1G FOSL1 AIMP1 SLPI BRD4 IL5 LITAF RIPK2 ANGPTL8 AGT ADA TNFSF9 HSD11B1 NFATC1 FN1 SST TM4SF5 PRKD1 IL36A CSF1 ZBTB10 RORC PLCE1 REL CCL5 GNAI3 PRDM1 TREM1 PLG MEOX2 IRAK4 STAT1 RNASEH2B RNF138 SYVN1 IL22 SENP3 MAP3K1 IL21 NCF1 FAS FOXO4 PTX3 RARA TICAM1 IFNA4 CD14 NR1H3 SATB1 SPI1 IL1A TBX21 CXCL12 ID1 ACKR2 RELB ICAM1 BCL10 CXCL10 NR3C2 TLN1 TLR2 CHD1 ETS2 NR1H2 EBI3 BSG CCL11 ANKRD17 BTG2 VIP TRADD CNTF IL18 STING1 CCR2 HSP90AA1 MAP3K14 BID AKT1 JAG2 PPP2CA GLUL IRF8 AHR HIF1A IL27 IFNA21 IKBKB TREX1 MAP3K7 PTGER2 IFNG CSF2 CITED2 COP1 EPAS1 IL17A IFNA14 NGEF THPO NCOA5 EIF4EBP1 FFAR3 IRF3 NR0B2 TLR6 CLEC7A KLF6 ISL1 TXN UNC93B1 STAT3 ELOVL3 KLF4 IFNA8 C1QA IL4I1 MET TNFSF11 CD5 TLR5 PTGIS CYP19A1 IFNL1 GSE1 CISH RAF1 MAPKAPK2 IFNE IFNAR1 BAX TNF ITGAV JAK1 HMGB1 SAMSN1 ABCG1 JAK2 SERPINE2 ADM2 LIN28A GSK3B MOG CYP7A1 TNFSF14 BMP4 MAP2K7 TNFAIP3 TLR8 S100A4 LIN28B ADM MAPK3 ARHGAP21 EDN1 SOCS2 NEIL2 CD276 CD3E NONO ORMDL3 IL7 ELAVL1 PSMB11 MEF2A IL10RA MAP2K3 PTPN6 CTNNB1 PF4 GPS2 FOXP1 IFNK TYROBP IL12A CCR5 SASH1 FOXC1 MAP3K8 TPH1 MAP2K4 TRAIP IKZF1 IL1R1 PTPRC LEP LILRB1 IL4 APP CGAS ECSIT CHUK NEU1 RXRB IFNA7

Column: pone.0310399.s008.xlsx-CvsHT-Upstream_Regulator
Genes (357): IL17A TET2 BACH2 MXD1 SAMSN1 PAX1 RELB TRAF6 IL12B E2F3 CKAP2L APOE GFI1 RBL2 CD247 TLR7 IL4 CD28 ST8SIA1 IL1B NOS2 HGF MYC F2RL1 CGAS PTPRJ CREBBP PARPBP LEP JUN MITF NFATC1 ZC3H12C GNAI3 H2AZ1 RIGI CCL11 SPIB SMARCA4 CD40 MAP3K1 IL21 FOXM1 TLR4 TERT IL17RA IFNG PTX3 BHLHE40 TSLP IFNA4 PDGFB E2F1 CREB1 ELL2 GRB10 BRD4 SREBF1 PDCD1 TP73 HSD11B1 MAPK14 NSUN6 GRHL2 TNFSF12 ZFP36 PTGER2 RIPK3 APP CBX5 NFKB1 TSC2 EGR1 AREG EDN1 AR TLR3 STAT1 IFI16 NRG1 WNT3A RNF138 MST1 CD14 MAFB IL5 LIN9 STAT3 PARP2 TAL1 LOXL1 PIK3CD CYP2E1 NOX4 CTNNB1 OSM ELAVL1 NDUFA13 NPM1 NFKB2 CCR2 MAPT ITCH E2F2 FOXC1 NR4A3 JAG1 LATS1 RBP4 NUPR1 YAP1 SLC15A4 IL36A DUSP1 SIRT1 BID CORT MAVS RLN2 NLRX1 FKBP10 IL22 IRF8 RELA VIP CD2 PSMB11 TLX1 SP1 MYD88 FGF2 MYBL2 TLR9 MAPK7 RNASEH2B GRIN1 TNFSF13B MAP3K14 NOD2 EHMT1 GRB2 RUNX1 VEGFA FOXO1 KITLG F2 AGT STING1 GABARAP PTPRE IKBKB EPAS1 MIF GRN PLCE1 IL4I1 EP300 SOX2 IL33 CDKN1A ERBB2 PRKCA ADORA3 SPI1 GABARAPL1 CSF3 TFEB ADA USP22 TWIST2 NCSTN PTGES RABGEF1 CLEC10A LILRB1 HRAS ATF4 PRL ZBTB10 HIF1A DPP4 NR3C1 CARD9 GNAI2 C3AR1 TXN ELOVL3 NEUROG1 IL6 IRAK4 RET ZAP70 SCD HSP90B1 OLR1 CEBPB IL10RA ZNF106 NR0B2 TRADD BTK TASL IRF7 IKBKG IGF1 SPARC FCGR2B CTLA4 CALCA EWSR1 PF4 EP400 ID1 MAPKAPK2 STAT6 DYRK1A STAT5B RIPK1 SELPLG TGFBR2 TGFB1 SERPINE2 SALL4 PARP1 ITGAV POU2F2 RETNLB ABCG1 TLR8 PRKCD CISH RABL6 IL18 IKZF2 CSF1R CHUK NGF TNFSF11 IFNAR1 SIGIRR EGF PRDM1 IL6R PYCARD CYP19A1 ARNT2 TICAM1 TREM1 CD38 TNFRSF1B IKZF1 EGR2 KDM5B IL1R1 TNNI3 IL1RN TNFAIP3 CCL5 TBX2 HAVCR2 CSF2 SELP REL EIF2AK2 IL27 IFNGR1 ITK BAX TYROBP SYVN1 TGFBR1 RASSF5 IL2 TREX1 RNASE1 TNFSF14 KLF6 ETS2 SMARCA5 RAF1 TGM2 NPC1 PLG IL15 CHD1 TLR2 NONO CAMP HOXA9 IL37 NTRK2 RIPK2 S100A9 DGKA F3 MAP3K8 CSF1 TNF CLEC1B IRF3 ANGPT2 MEF2C SASH1 TPH1 CD40LG IHH GABARAPL2 SOCS1 CITED2 VDR IL3 PLAU C5AR1 CNTF LILRB4 ADORA2B CCND1 IL1A MKNK1 NEIL2 AIP AHR FCGR2A PTGS2 RBL1 LTA CFTR SOAT1 TLN1 MAP2K1 FN1 L2HGDH CD36 IRF1 PCLAF JAK1 TAC1 SAA1 SIM1 NFAT5 RAPGEF3 KLF4 FLT3LG LAMP2 TRAF3IP2 INSIG1 PNPLA2 SEMA7A ETS1 LY96 RNASE2 CXCL12 HEMK2 ISL1 HMGB1 ESR1 MED1
